Source: Rummagene, which extracts columns of genes from supplementary tables. Genes are given as human symbols even where the study used another organism, and not in the table's order.

Genes (12): ATP1B1, COL18A1, HS3ST3B1, KANK4, LAMA5, LAMB1, LAMC1, PIDD1, RORA, SSBP3, TCF4, THSD7A
Column: 42003_2024_Article_6046.nxml-Table_2-Predicted_causal_gene; 42003_2024_6046_MOESM4_ESM.xlsx-S3_Multi-ancestry_GWAS_loci-Unnamed_3; 42003_2024_6046_MOESM4_ESM.xlsx-S4_Ocular_GWAS_pleiotropy-Unnamed_4; 42003_2024_6046_MOESM4_ESM.xlsx-S5_Compare_effect_sizes-Unnamed_2; 42003_2024_6046_MOESM4_ESM.xlsx-S6_Fig_3_data-Unnamed_2; and 1 more

Genes (8): COL18A1, HS3ST3B1, LAMA5, LAMB1, PIDD1, RORA, SSBP3, THSD7A
Column: 42003_2024_Article_6046.nxml-Table_3-Novel_candidate_gene

Paper: PMC10998918
